Paper: PMC3565271
Gene lists read by software from the paper's tables and supplementary files (Rummagene). Names were converted to human gene symbols, whatever the organism studied; row order is not kept.

Column: ijms-14-00411.nxml--Gene_symbol
Caption: groups. From these, three were down-regulated and 12 up-regulated, as we can see in **Table 1**  Genes that were found to be relevant after comparing the treated with untreated groups. With green are marked the down-regulated genes and with red the up-regulated onesTNFSF10NOD1CASP1FASTP53BP2NAIPMCL1BCL2L11TNFRSF1ACARD6CASP10BRAFBAK1TNFTRADD
Genes (15): TP53BP2, CARD6, TNFSF10, MCL1, BCL2L11, TNF, FAS, CASP1, NOD1, BRAF, CASP10, TRADD, BAK1, NAIP, TNFRSF1A
